Paper: PMC6744985
Source: Rummagene, which extracts columns of genes from supplementary tables. Genes are given as human symbols even where the study used another organism, and not in the table's order.

Column: v1.xml--mRNA_Primers
Genes (13): FASN, FKBP5, FZD1, JAG1, MAPK14, NME1, OPRK1, PLOD1, PRKDC, ROCK2, SAP30, THY1, TMPRSS2
